Paper: PMC6895663
Gene lists read by software from the paper's tables and supplementary files (Rummagene). Names were converted to human gene symbols, whatever the organism studied; row order is not kept.

Column: mmc1.docx-1-Biomarker
Caption: Supplementary File (PDF)
Genes (20): VEGFD, TNFRSF1A, EGF, TNFRSF1B, IL13, LCN2, CHI3L1, HAVCR1, VEGFA, TNF, CCL2, PIGF, IL1R1, IL2, IL6, FLT1, IL10, IL4, IL18, TNNI3
